Paper: PMC7922767
Source: Rummagene, which extracts columns of genes from supplementary tables. Genes are given as human symbols even where the study used another organism, and not in the table's order.

Column: brainsci-11-00248.nxml--P450_Cytochrome
Caption: of these drugs in the blood increases, and patients develop extrapyramidal symptoms (EPS) [122]. **Table 2**  Psychotropic and antiretroviral drugs interactions mediated by P450 metabolismCYP2D6CYP3A4, CYP2D6CYP2B6CYP2D6, CYP1A2CYP3A4CYP1A2CYP3A4, CYP2B6CYP3A4, CYP2B6, CYP2A6CYP3A
Genes (4): CYP3A4, CYP1A2, CYP2D6, CYP2B6
